Source: Rummagene, which extracts columns of genes from supplementary tables. Genes are given as human symbols even where the study used another organism, and not in the table's order.

Genes (125): ACTB, ACTG1, ACTN4, AGR2, ALB, ATP1B1, ATP5F1B, BSG, CALR, CD24, CD74, CEACAM5, CEACAM6, CHCHD2, CLDN3, CLIC1, COL1A1, COL1A2, DES, EEF1A1, EEF2, ENO1, EPCAM, EZR, FTH1, GAPDH, GAST, GKN1, GSTP1, HLA-C, HMGA1, HSP90AA1, HSP90AB1, HSPA8, HSPB1, IFITM3, JCHAIN, JUP, KRT19, KRT4, KRT8, LCN2, LGALS1, LGALS3, LGALS3BP, LIPF, LOC102723407, LOC102724971, LYZ, MARCKSL1, MT-ATP6, MT-ATP8, MT-CO1, MT-CO2, MT-CO3, MT-CYB, MT-ND1, MT-ND2, MT-ND3, MT-ND4, MT-ND4L, MT-ND5, MT-ND6, MUC13, NOTUM, OLFM4, PABPC1, PGC, PIGR, PKM, PLA2G2A, PPDPF, PSAP, PTMA, RPL10, RPL10A, RPL12, RPL13, RPL13A, RPL19, RPL23A, RPL29, RPL3, RPL35, RPL4, RPL41, RPL7, RPL7A, RPL8, RPLP0, RPLP1, RPLP2, RPS11, RPS12, RPS15, RPS16, RPS18, RPS2, RPS21, RPS4X, RPS5, RPS6, RPS8, S100A10, S100A11, S100A6, S100A8, S100A9, S100P, SFN, SH3BGRL3, SLC25A5, SLC25A6, SPARC, SPP1, SPRR3, SST, TAGLN2, TFF1, TFF2, TFF3, TMSB10, TMSB4X, TUBB, TUBB4B
Column: Supplementary_Data1.xlsx-Sheet1-Table_SI_Top_200_genes_contributing_to_the_PC2_Dim2_in_the_PCA_performed_on_normalized_transcriptomic_data_log₂_TPM_of_TCGA-STAD_samples

Genes (23): ACTL8, ADAMTS16, ALDH1A2, ATP2B3, CKMT2, CLDN6, CLEC3A, CYP8B1, FBXL13, HORMAD1, HOXD10, KCNJ16, KLHL4, KRT4, KRT6C, MAGEL2, MGARP, MIOX, PLIN1, PNMA5, RNLS, UTS2B, WT1
Column: Supplementary_Data2.xlsx-Sheet1-Table_SII_Top_30_genes_with_the_highest_differential_expression_between_EO-GC_and_L-GC

Paper: PMC12199296
